Paper: PMC11079280
Source: Rummagene, which extracts columns of genes from supplementary tables. Genes are given as human symbols even where the study used another organism, and not in the table's order.

Column: fphys-15-1324038.nxml-TABLE_1-Unnamed_0
Genes (6): C2, C3, C4A, C5, C6, C7
